Paper: PMC3897735
Source: Rummagene, which extracts columns of genes from supplementary tables. Genes are given as human symbols even where the study used another organism, and not in the table's order.

Column: pone.0086607.s004.xlsx-ncbimapAnnotation_Release_104_1-Unnamed_2
Caption: corresponding interval in the human genome contains 44 genes and loci (build 37.1, chr16:1,839,753-2,379,239, **Table S1**)  Gene annotation of the human genome in the corresponding segment to the associated horse genome region. (XLSX)  Click here for additional data file
Genes (31): GFER, E4F1, TSC2, FAHD1, ECI1, SYNGR3, TBL3, NPW, BRICD5, NOXO1, RPS2, MLST8, PGP, HAGH, TRAF7, DNASE1L2, ABCA3, MSRB1, NTHL1, IGFALS, RNF151, RNPS1, PKD1, CASKIN1, NDUFB10, NHERF2, MEIOB, RPL3L, RAB26, ZNF598, HS3ST6
